Source: Rummagene, which extracts columns of genes from supplementary tables. Genes are given as human symbols even where the study used another organism, and not in the table's order.

Genes (15): ADM GAS6 GDF15 GRN MDK MIF NAMPT PDGFA POSTN PROS1 PTN SEMA3C VEGFA VEGFB WNT5A
Column: 12967_2025_6149_MOESM15_ESM.xlsx-source-Epithelial-Unnamed_2

Genes (20): ACKR3 AXL CALCRL FLT1 FZD1 FZD10 FZD4 INSR KDR LRP1 MCAM NUCLEOLIN PDGFRA PDGFRB PLXND1 SDC1 SDC2 SDC4 SORT1 TGFBR2
Column: 12967_2025_6149_MOESM15_ESM.xlsx-source-Epithelial-Unnamed_3

Genes (9): ANXA1 CCL14 CCL3 CXCL1 CXCL12 CXCL2 CXCL3 CXCL8 MIF
Column: 12967_2025_6149_MOESM21_ESM.xlsx-source-fibroblast-Unnamed_2

Genes (6): CCR1 CXCR1 CXCR2 CXCR4 FPR1 FPR2
Column: 12967_2025_6149_MOESM21_ESM.xlsx-source-fibroblast-Unnamed_3

Paper: PMC11773883
